Paper: PMC4219982
Gene lists read by software from the paper's tables and supplementary files (Rummagene). Names were converted to human gene symbols, whatever the organism studied; row order is not kept.

Column: bmfh-33-157.nxml--Entrez_Gene_Name
Caption: 4-fold change from 4 hr to 24 hr of L-92 treatment, are listed in **Table 2**  Major altered genes categorized as transcription regulators, enzymes, transmembrane receptors and cytokines in THP-1 cells after L-92 treatment for 4 hr and 24 hr4–24 hr> 4.0chemokine (C-C motif) ligand 4CXCL11CCL3TNFIL1RNintercellular adhesion molecule 1TLR7superoxide dismutase 2, mitochondrialHMOX1jun proto-oncogeneNFKB1NFKB2HIVEP2RELB0–4 hr4.0 >interleukin 7 receptorCD80CRLF2CD86CD5IL15RAHLA-DQA1IL2RACSF2RAinterleukin 12B (natural killer cell stimulatory factor 2, p40)IL6IL23ASPP1CCL22CCL19early B-cell factor 1STAT4RUNX1T1ZFPM2BCL11AGFI1prostaglandin-endoperoxide synthase 2 (prostaglandin G/H synthase and cyclooxygenase)ADASGPL1PAPSS2FN1F13A1interleukin 1, betaIL8IL1AEBI3indoleamine 2,3-dioxygenase 1
Genes (36): ADA, BCL11A, CCL19, CCL22, CCL3, CD5, CD80, CD86, CRLF2, CSF2RA, CXCL11, CXCL8, EBI3, F13A1, FN1, GFI1, HIVEP2, HLA-DQA1, HMOX1, IL15RA, IL1A, IL1RN, IL23A, IL2RA, IL6, NFKB1, NFKB2, PAPSS2, RELB, RUNX1T1, SGPL1, SPP1, STAT4, TLR7, TNF, ZFPM2
